Gene lists read by software from the paper's tables and supplementary files (Rummagene). Names were converted to human gene symbols, whatever the organism studied; row order is not kept.

Genes (49): DSP, UNC5C, ABCA1, PON3, TBX2, GJA1, DMD, MMP2, NTN4, SPOCK1, CNN3, EREG, SPNS2, CA8, AMPD3, PRDM16, SGK1, IFITM2, AK5, MAP7D2, MEIS2, PDE4B, MYO1D, NTN1, SYT9, ETV1, PAPSS2, FOXQ1, CCL2, ZNF608, SFMBT2, RASGRP3, NAV3, RAB27B, MX2, MITF, ELOVL6, MAMLD1, PTGIS, NES, SORBS1, DNAJA4, SEMA3E, PLAGL1, TGFBR3, AFAP1L1, CXCR4, CD70, SYT1
Column: 41598_2024_71372_MOESM1_ESM.pdf-0-S100A4; 41598_2024_71372_MOESM1_ESM.pdf-1-S100A4

Genes (41): IFITM2, CD70, RASGRP3, ELOVL6, FOXQ1, MAMLD1, PLAGL1, ABCA1, ZNF608, PTGIS, RAB27B, CCL2, UNC5C, AK5, MAP7D2, SYT1, MEIS2, DMD, AFAP1L1, TGFBR3, CXCR4, NTN1, ASB4, PDE4B, MITF, DNAJA4, S100A4, SPNS2, NTN4, SEMA3E, PRDM16, ETV1, SPOCK1, SYT9, NAV3, SGK1, CA8, CNN3, PON3, SFMBT2, AMPD3
Column: 41598_2024_71372_MOESM1_ESM.pdf-2-NES

Genes (45): PRDM16, CA8, SGK1, ASB4, SFMBT2, DMD, MEIS2, CXCR4, UNC5C, CNN3, DNAJA4, AK5, GJA1, CD70, NTN4, AFAP1L1, RASGRP3, PAPSS2, NAV3, AMPD3, PTGIS, CCL2, TGFBR3, RAB27B, SYT9, SPOCK1, ELOVL6, NTN1, DSP, MAP7D2, ABCA1, SPNS2, S100A4, FOXQ1, PON3, IFITM2, SEMA3E, MITF, MAMLD1, SYT1, ZNF608, PLAGL1, PDE4B, ETV1, MMP2
Column: 41598_2024_71372_MOESM1_ESM.pdf-3-NES

Genes (20): AFAP1L1, IFITM2, DNAJA4, PRDM16, FOXQ1, TGFBR3, UNC5C, CNN3, NTN1, ELOVL6, DSP, MMP2, TBX2, ZNF608, S100A4, PLAGL1, CD70, NES, MX2, CA8
Column: 41598_2024_71372_MOESM1_ESM.pdf-4-SORBS1

Genes (9): NTN4, ABCA1, PDE4B, SYT9, PAPSS2, CXCR4, MYO1D, SPNS2, EREG
Column: 41598_2024_71372_MOESM1_ESM.pdf-5-SPOCK1

Paper: PMC11377574
